Paper: PMC8431469
Gene lists read by software from the paper's tables and supplementary files (Rummagene). Names were converted to human gene symbols, whatever the organism studied; row order is not kept.

Column: ijms-22-09589.nxml--Gene
Caption: Real-Time PCR System and SYBR Green (Applied Biosystems, Foster, CA, USA) with qPCR primer (**Table 1**)  qPCR primer sequenceSnailZeb1CORO1CRGS17ELMOD1IDSQKI
Genes (5): QKI, CORO1C, IDS, RGS17, ELMOD1
